Gene lists read by software from the paper's tables and supplementary files (Rummagene). Names were converted to human gene symbols, whatever the organism studied; row order is not kept.

Genes (10): ATP5PF F10 F11 F12 F2 F3 F5 F7 F8 F9
Column: biomimetics-09-00519.nxml-Table_6-Unnamed_0

Paper: PMC11430672
